Paper: PMC9861485
Gene lists read by software from the paper's tables and supplementary files (Rummagene). Names were converted to human gene symbols, whatever the organism studied; row order is not kept.

Column: plants-12-00270.nxml--Code
Caption: inbred lines. Baseline Zn and Fe concentrations for the potential parental lines were measured (**Table 6**)  Description of the selected plant materials used for making Zn-enhanced testcrosses and checksD2D3D5D6D7D8D9D10D11D12D13NML1NML3NML5PROA1PROA3QPM4QPM6C1C2C3C4C5C6C7
Genes (13): ACKR2 C2 C3 C4A C5 C6 C7 CENPX DIO2 DIO3 MAB21L3 UBA7 USE1
